Paper: PMC8244268
Gene lists read by software from the paper's tables and supplementary files (Rummagene). Names were converted to human gene symbols, whatever the organism studied; row order is not kept.

Column: main.nxml--Marker_name
Caption: P, Youden’s index, and the associated criterion for these 6 markers are presented in **Table 1**  Summary of the receiver operating characteristic curve analysis for individual genes and cumulative modelFOXO1SGK1SCNN1ASCL2A1GZMBIL15Cumulative model (decidualization score)
Genes (5): FOXO1 GZMB IL15 SCNN1A SGK1

Column: mmc3.docx-0-
Caption: Supplemental Table 3
Genes (8): FOXO1 GZMB HEY1 IL15 IL15RA NCAM1 SCNN1A SGK1

Column: mmc4.docx-0-Genea
Caption: Supplemental Table 4
Genes (38): ATP6V0A2 BCL2 BCL6 C1QC CD3E CDKN2A CSF2 FOXO1 GZMB HEY1 HOXA10 IGFBP1 IL15 IL15RA IL18 IL22 LEFTY2 MT-CO2 MTOR NCAM1 NOTCH1 PRF1 RBPJ RORC RPS6KB1 SCNN1A SGK1 SLC26A4 SLC2A1 SLC3A2 SLC5A5 TFRC THRA THRB TNFRSF12A TNFSF12 VDR VEGFA

Column: mmc2.docx-0-Gene_symbol
Caption: Supplemental Table 2
Genes (47): ATP6V0A2 BCL2 BCL6 C1QC CD3E CDKN2A CSF2 FBRSL1 FOXO1 GZMB HEY1 HOXA10 IGFBP1 IL15 IL15RA IL18 IL22 KIAA0586 LEFTY2 MAP3K2 MTOR NCAM1 NOTCH1 PPIE PPIL2 PRF1 PTGS2 RBPJ RFX1 RORC RPS6KB1 SCNN1A SGK1 SLC26A4 SLC2A1 SLC3A2 SLC5A5 TFRC THAP3 THRA THRB TNFRSF12A TNFSF12 VDR VEGFA ZBTB22 ZNF446
